Paper: PMC13569428 (part 3 of 3)
Source: Rummagene, which extracts columns of genes from supplementary tables. Genes are given as human symbols even where the study used another organism, and not in the table's order.

Column: 41380_2026_3686_MOESM2_ESM.xlsx-S_Table_8_Mouse_pink_module-Unnamed_3
Genes (363): ACSBG1, ADAM9, ADAMTS4, ADARB1, ADCY7, ADI1, ADIPOR2, ADO, AGMO, ALPL, ALS2CL, AMOTL2, ANKUB1, ANLN, ANO1, APEH, APLN, APOD, ARFGAP3, ARHGAP42, ARHGEF10, ARHGEF40, ARL13B, ARPIN, ARRDC3, ARVCF, AS3MT, ASAH2, ASPA, ATP2A3, AVEN, B3GNT9, BAHCC1, BCAS1, BCL2L15, BORA, CACNG4, CACNG5, CARHSP1, CARNS1, CCDC157, CCDC82, CCP110, CD83, CDC37L1, CDC42EP1, CDC42EP2, CDK19, CDK5RAP2, CDR2L, CERCAM, CERS2, CHN2, CIDEB, CLDN11, CLIC4, CLN5, CNP, CNTN2, CRYAB, CSRP1, CTXN3, CUEDC1, CYP27A1, DBNDD2, DDAH1, DDC, DDO, DDR1, DENND5A, DHRS11, DNAJB2, DOCK5, DRC8, DUSP16, EDNRB, EFHD1, ELOVL5, EML2, ENDOD1, ENPP4, ENPP6, ENTPD2, EPAS1, EPHB1, ERBB3, ERBIN, ERMN, ETNPPL, EVI2A, FA2H, FADS6, FAM222A, FAM234A, FBXO17, FBXO32, FGD3, FGF1, FGFR2, FKBP11, FNDC5, FOXN3, FRMD8, GAB1, GAB2, GALNT10, GALNT6, GATM, GBE1, GDPD2, GJB1, GJC2, GJC3, GLTP, GLUL, GNA12, GNG11, GNG8, GNRH1, GPLD1, GPR37, GPR62, GPRC5B, GRB14, GSTT2, GSTT2B, HACL2, HAPLN2, HHATL, HHIP, HSDL2, ID4, IDUA, IKBIP, IL15RA, IL33, IMPA2, INPP4B, INPP5A, INSC, ISOC1, ITGB1, ITGB4, JAM2, JOSD2, JUP, KAT2B, KCNG4, KCNH2, KCNJ10, KCNK13, KCTD9, KDM8, KIF13A, KIF13B, KIF1C, KIZ, KLHL33, KLHL4, LBH, LDB3, LEF1, LFNG, LGI3, LITAF, LMF2, LMTK1, LPAR1, LPIN1, LRRC1, LRTM2, LSG1, LTBP3, MAG, MAL, MAOB, MBOAT1, MBP, MCAM, MEGF10, MICALL1, MINDY1, MMP14, MMP15, MOB3B, MOBP, MOG, MSI1, MTMR11, MTUS1, MYO1D, MYRF, NACC2, NBAS, NEK7, NINJ2, NIPAL2, NIPAL4, NKAIN1, NKX2-2, NKX6-2, NMRAL1, NPC1, NTN1, OLFML1, OLIG1, OLIG2, OPALIN, OSBPL7, P3H4, PACS2, PAQR6, PCP4L1, PCYT1A, PDE1C, PDE8A, PDLIM2, PHLDA3, PHLDB1, PIGA, PIK3C2B, PIP4K2A, PLCL1, PLEKHB1, PLEKHG1, PLEKHG3, PLEKHH1, PLEKHO2, PLLP, PLP1, PLS1, PLXNB3, PNPLA2, POGK, POLD4, POLL, POMC, PPP1R14A, PRIMA1, PRKCD, PRR18, PRR5L, PRRC1, PRRG1, PSAT1, PTCH1, PTPN11, PTPN13, PYGM, QDPR, RAB31, RAB37, RAPGEF3, RASSF2, RASSF8, RCBTB1, REC8, RETREG1, RETSAT, RFFL, RFLNB, RFX4, RFXANK, RGMA, RGS3, RHOG, RHOQ, RNF122, RNF13, RNF152, RTEL1, S1PR5, SCARB2, SDC2, SDHC, SDSL, SEC14L5, SELENBP1, SELENOP, SEMA6D, SERPINE2, SGSH, SH3PXD2B, SHC1, SHTN1, SIRT2, SLAIN1, SLC13A3, SLC18A2, SLC20A2, SLC29A1, SLC39A12, SLC44A1, SLC48A1, SLC6A9, SLU7, SMAD7, SMOC1, SNCG, SNX33, SNX8, SOX10, SOX13, SOX2, SPARC, SPOCK3, SPSB1, SRPK3, SSH1, SSPN, SV2C, SVIP, SYNPO2, TBC1D4, TEX9, TFEB, TJP2, TMBIM1, TMCC3, TMED10, TMEM125, TMEM229A, TMEM278, TMEM39A, TMEM47, TMEM51, TMEM63A, TMPO, TMPRSS5, TMTC2, TNFAIP6, TNNI1, TNRC6A, TPPP3, TPRN, TRIM26, TRIM36, TRIM59, TRIM7, TRMT2B, TSPAN2, TTC39A, TTLL9, TTYH2, UNC45B, UNC5B, USP54, UVSSA, VANGL1, VEZF1, VWA8, WHRN, WLS, WNK1, WNK4, WWP1, ZCCHC24, ZDHHC20, ZIC1, ZIC2, ZIC4, ZIC5, ZKSCAN7
